Paper: PMC11194519
Source: Rummagene, which extracts columns of genes from supplementary tables. Genes are given as human symbols even where the study used another organism, and not in the table's order.

Column: jop-27-2-131.nxml-Table_2-Gene
Genes (10): GSS, IL1B, SOD3, BCL2A1, GPX3, SOD1, SOD2, IL10, CAT, TNF
